Paper: PMC10148714
Source: Rummagene, which extracts columns of genes from supplementary tables. Genes are given as human symbols even where the study used another organism, and not in the table's order.

Column: iqad003_supplementary_data.docx-0-Antigen
Caption: (VWR, Sweden). The broad extended panel of antibodies used for staining are listed in **Supplementary Table S1**  Click here for additional data file
Genes (25): ANPEP, B3GAT1, CD14, CD19, CD22, CD24, CD27, CD33, CD38, CD4, CD44, CD5, CD7, CD9, CD99, DPP4, ENTPD1, FCGR1A, FUT4, IL3RA, ITGB1, KLRB1, NCAM1, PECAM1, PTPRC
